Paper: PMC13785221
Source: Rummagene, which extracts columns of genes from supplementary tables. Genes are given as human symbols even where the study used another organism, and not in the table's order.

Column: v1.xml-Table_1-Upstream_coding_gene; Table2.xlsx-Supplementary_Table_S4-Upstream_coding_gene
Genes (10): GNPTG, PLA2G4C, HSPA14, CEP131, LMNB2, ZNF599, TRIM26, REXO1, SWI5, TPSD1

Column: v1.xml-Table_1-Downstream_coding_gene; Table2.xlsx-Supplementary_Table_S4-Downstream_coding_gene
Genes (10): ZSWIM9, UQCC4, BAIAP3, SUV39H2, GADD45B, ABHD17A, NDUFAF8, ZNF30, COQ4, TRIM39

Column: DataSheet2.csv--neighbor_id
Genes (600): PPM1F, PLPPR2, ACOT4, CHMP6, DGAT1, RHBDL1, MIDEAS, POLRMT, UBL5, CAPN15, ICAM1, SET, CATSPERQ, CDK5RAP3, THOP1, UNKL, LMTK1, PSEN1, TMED1, NPTX1, RAB40C, ALDH6A1, MYADML2, CNN2, MED16, SBNO2, CFAP157, SCRN2, TPGS1, ACTG1, DNM1, BAHCC1, IZUMO4, ZNF280A, PIGQ, SLC39A3, CTSB, CIMAP1D, PRR35, ANGPTL6, HOXB8, C8orf33, SPOUT1, USP17L7, FDFT1, TMPRSS9, PPAN, SLC39A4, NTHL1, PIN1, RIOX1, HSF1, RAC3, DAZAP1, MED13, CCDC154, TMEM204, ENTPD5, PDE6G, CDC34, HIC2, CLCN7, ARHGAP39, CIRBP, PVALEF, SCOC, GZMM, E4F1, ZNF7, TYK2, IFT140, DOT1L, RP1L1, NUP188, ATP8B3, DCXR, FDX2, EXOSC4, GFER, MRPS34, KPNB1, GFUS, NDUFS7, KRI1, HOXB6, COL5A3, DIRAS1, UBE2Z, TMEM259, ZNF555, SLC16A3, SPPL2B, GADD45B, CDKN2D, ADAMTSL5, PGP, ZDHHC12, GNGT2, ABCA7, NTSR1, ANTKMT, PINX1, LRRC14, AIFM3, PPM1D, IRX6, LRRC8A, EEIG1, ZNF251, SNX7, PLPPR5, PPP1R16A, ZNF79, ARL16, BTBD2, ZNF517, MAPK1, NHERF2, SLC33A2, ELAVL3, GATA4, SSTR5, BIRC7, MLST8, ZNF554, BBLN, FBXL6, HOXB4, SGTA, PCYT2, NPW, FSTL3, RGS6, NPEPPS, NKAIN4, CARD14, CERCAM, BCAS3, SOX8, DOCK6, SLC35G5, HAGH, EFNA2, FASN, SP6, ZNF280B, SPSB3, POLR2E, CRAT, PGAP6, CES5A, NAPRT, TPSG1, PCSK4, DYNC2I2, FAHD1, COL20A1, ZNF410, SGCG, HRH3, PSMA7, ZNF652, CBARP, OLFM2, MCRIP1, TOP3B, CCDC78, NFE2L1, MROH1, WDR18, CALCOCO2, TBX2, CRAMP1, UBE2I, JPT2, MTMR9, PARP10, RIMBP3C, EFCAB3, PRTN3, CIAO3, CDH4, TAF4, TCF3, LRRC45, NUMB, PIP5KL1, DPM2, HOXB7, OPLAH, MAPK8IP3, LRRC46, SACK1H, LCN2, SF3A2, MRGBP, RNF213, WFIKKN1, HGS, ZNF623, CCDC166, PTX4, PKD1, LRRC74B, TMEM205, NUBP2, INTS2, DECR2, STXBP1, FGF22, P2RX6, NPLOC4, MOB3A, JMJD8, BRICD5, CABLES2, LAMA5, PWWP3A, PRR15L, TONSL, TSC2, YTHDF1, HOXB2, RPS21, ZER1, EEF1D, ADAT3, XKR6, TRAF7, ELMOD2, WDR97, RHOT2, MIDN, EPPK1, ARFGAP1, METRN, LMF1, TTLL6, LDLR, TBC1D9, PHOSPHO1, ABCA3, GCGR, QTRT1, HS3ST6, COMMD5, DPF3, PUF60, FAAP100, RALGPS1, PRSS51, OXLD1, LRSAM1, APC2, ZNF250, UQCC4, CCDC116, ELOF1, PPAN-P2RY11, ACOT2, INPP4B, UQCR11, RPL8, SIRT7, ACOT6, RAB11FIP3, EIF4A3, ECSIT, DUS1L, KYAT1, UCP1, TCFL5, PYCR3, RAB26, SLC17A9, IRX3, AXIN1, DNASE1L2, SH3GLB2, IQANK1, DOLPP1, SHARPIN, SPC24, HOXB3, MSRB1, S1PR5, SHC2, SH2D3C, PLEC, NDUFAF8, ATP5MC1, PLPPR3, MISP, CACNA1H, COQ6, TPSB2, UBE2L3, PRKCSH, PRAC1, OGFR, TNFRSF19, TIGD5, KANK2, MRPL10, METTL26, CHCT1, TTC16, ADRM1, ZFTRAF1, RPL12, PTBP1, ADCK5, LMNB2, TBKBP1, ELANE, AZU1, GIP, HCN2, ONECUT3, SDF2L1, REEP6, RPTOR, ACP5, PNPO, DNAL1, PRAME, YDJC, DEFB136, NME3, USP17L2, CDK9, PTGR2, TSR3, ENDOV, NOAZFP, ZNF34, MEX3D, CENPX, REXO1, TMEM191C, C1QTNF9B, RAVER1, CLGN, NME4, BOP1, DOLK, SKAP1, GPAA1, MTG2, LINGO3, ODF2, AMH, NGFR, HAGHL, CFD, LSM7, DNM2, FPGS, C8orf82, SYNGR3, BRIP1, SLC2A8, DNMT1, PHYHD1, NDUFB10, FAM167A, SS18L1, TSPAN16, PDE4A, ABI3, SPATC1, ZFYVE1, CES1, TBX21, NIBAN2, RNPS1, PRSS55, ANAPC11, ABHD17A, GRIN3B, ACOT1, C1QTNF8, PLEKHJ1, PEAK3, MRPL28, SCX, TBX4, HOXB9, RPS15, SWSAP1, CCDC137, CNN1, CAPNS2, FBXL16, C19orf38, NOXO1, SLC44A2, TBL3, HEATR4, GRINA, ZNF705D, MEIOB, R3HDM4, SHFL, MIGA2, TELO2, ATG4D, IRX5, FAM161B, APPBP2, SCRT1, ZC3H3, FAM86B1, ZGLP1, KEAP1, ICAM5, P2RY11, COL9A3, RPUSD1, PPP1R27, GLE1, B4GALNT2, CASKIN1, ZNF562, ZNF653, OSBPL7, STK11, VPS28, SP2, RBBP8NL, DEFB134, HOXB1, TPSAB1, CSNK1G2, MADCAM1, GID8, COQ4, GNG7, C19orf25, ECI1, SNF8, FSCN2, URM1, RGL3, CIZ1, JSRP1, CARM1, FBXL12, P4HB, LPCAT2, GPX4, PHB1, SLC27A4, CEP131, MAPK15, PNMA1, IL15, RBM25, SLC26A11, RNF126, TBC1D13, RNF151, MKNK2, PLK5, LSM14B, MSRA, PALM, GNG13, DIDO1, SPTAN1, PYCR1, SLCO4A1, AP3D1, GATA5, CCDC57, CHRNA4, SACS, BLK, ASPSCR1, ANGPTL8, RPS2, ICAM3, OAZ1, MSLN, VSX2, GSDMD, SLC52A2, HOXB5, TIMM29, GPS1, PTGES2, ATP5F1D, ANGPTL2, TRUB2, GNPTG, MRPL4, PRSS57, ENDOG, SLC25A10, S1PR2, CHTF18, TEPSIN, FOXH1, NAIF1, ZNF598, ENG, CCDC40, STUB1, ST6GALNAC6, BAIAP2, NRBP2, ARHGAP45, DCAF4, SCAMP4, ODAD3, PTRH1, GPT, AP1M2, THAP7, SCRIB, PAPLN, MROH6, PPIL2, NHLRC4, SGSH, ZNF16, BAIAP3, RFNG, YIPF2, ARHGDIA, CPSF1, ILF3, MBD3, NEIL2, SLC25A25, AK1, OSBPL2, ZNF846, SWI5, GOLGA2, GARNL3, MCRIP2, IGF2BP1, WDR90, GAA, SLC7A4, KLF16, EME2, CCDC159, MAFG, TIMM13, RPL3L, WDR24, NXPH3, USP32, RECQL4, C8orf74, PTPA, MRPL12, CBX1, YPEL1, COPZ2, RIMBP3B, EIF3G, EPOR, SOX7, BBOF1, TOR2A, FTO, BSG, PKN3, MMP2, PRAC2, SMARCA4, KIFC2, SLC38A10, DPYD, NOTUM, SNX11, RNF150, ZNF627, RAB3D, HOXB13, LZTR1, KISS1R, ZNF707, HGH1, ST6GALNAC4, NACA2, GAMT, CYC1, TSPAN10, LIN52, ALYREF, IGFALS, TBC1D16, ARID3A, MAF1, CDC37, MIPEP

Column: DataSheet2.csv--neighbor_gene
Genes (598): SLC16A3, KEAP1, FSCN2, MSRB1, PTX4, E4F1, NUBP2, COMMD5, ZNF34, TIMM13, EME2, GAMT, UBL5, RPTOR, LRRC74B, CIZ1, CRAMP1, OLFM2, RHBDL1, IFT140, C8orf33, SH2D3C, DOLK, NACA2, ZNF251, TBL3, KPNB1, TAF4, CDH4, TELO2, PRR15L, SHC2, TOR2A, PTGR2, NXPH3, QTRT1, PHB1, GNGT2, DECR2, POLRMT, SCRIB, APPBP2, ZNF705D, LSM14B, ACOT6, DIRAS1, INPP4B, RPL12, PPIL2, CCDC78, ZNF410, MIPEP, AP1M2, CCDC154, EXOSC4, VPS28, HS3ST6, PLEKHJ1, DNASE1L2, DNM1, IRX6, GNG13, TPGS1, KRI1, PCYT2, APC2, PUF60, RAB3D, SLC39A4, SET, LZTR1, CLGN, SLC52A2, ENG, PIN1, OPLAH, CDC37, BAIAP3, IGF2BP1, LRSAM1, CCDC159, DGAT1, C19orf25, NAIF1, ADAMTSL5, THOP1, MMP2, TPSB2, PINX1, ZNF623, OAZ1, GLE1, ZFYVE1, CYC1, DCXR, TPSG1, SPC24, C19orf38, HEATR4, B4GALNT2, PRR35, EEIG1, SF3A2, LPCAT2, SPTAN1, SLC26A11, PSEN1, CACNA1H, CARD14, HOXB9, ZNF7, TBC1D16, HOXB1, ZNF280B, POLR2E, CATSPERQ, MYADML2, OSBPL2, ENTPD5, TRAF7, LCN2, SPATC1, SPOUT1, SCX, ZNF598, CDKN2D, CES1, RPL8, HOXB3, MRPL28, TBX2, EIF3G, DEFB136, BLK, NAPRT, PPM1D, PRSS51, FBXL6, TIGD5, CBARP, SWSAP1, FAM161B, METTL26, TCF3, ST6GALNAC4, DUS1L, CTSB, UBE2Z, YIPF2, RAB40C, OGFR, DPM2, MISP, ZNF554, ZDHHC12, EEF1D, ANGPTL2, P2RX6, STK11, RAB11FIP3, SOX8, SDF2L1, PTPA, ARHGDIA, DIDO1, PGAP6, CSNK1G2, GCGR, ICAM1, CALCOCO2, ACTG1, USP32, MROH6, RAVER1, GRIN3B, ZNF280A, FAM86B1, HOXB7, ICAM5, GPAA1, CLCN7, TNFRSF19, CABLES2, CCDC57, BAHCC1, INTS2, RIMBP3B, PNMA1, CAPN15, ZNF517, ZNF627, GSDMD, NDUFB10, TTC16, PNPO, LMTK1, RBBP8NL, SNF8, MTMR9, EFCAB3, LRRC45, UNKL, RFNG, NPEPPS, GAA, RIMBP3C, HOXB13, UCP1, NPLOC4, PARP10, SLC33A2, KIFC2, C8orf74, TBC1D9, JSRP1, BCAS3, UBE2L3, ARFGAP1, USP17L2, NGFR, PGP, PCSK4, SGTA, BRICD5, SLC44A2, WDR90, HAGH, RIOX1, IRX3, SYNGR3, CDC34, HGS, GATA5, ASPSCR1, CCDC166, LRRC14, BTBD2, PHYHD1, STXBP1, HOXB2, MRPL10, PPAN-P2RY11, RALGPS1, PTBP1, C1QTNF8, PLPPR5, NUMB, ILF3, SGCG, SOX7, TMEM259, P4HB, SLC35G5, TRUB2, SLC39A3, SMARCA4, BBLN, PRKCSH, URM1, TMEM204, PAPLN, ZNF652, FAM174C, SACS, ENDOV, PTRH1, ELMOD2, NHERF2, GNPTG, NFE2L1, PLK5, COPZ2, SHFL, GPT, GFER, WDR97, SNX11, ZC3H3, PKN3, ABCA3, PSMA7, CRAT, P2RY11, TTLL6, MLST8, TBX21, CCDC116, LDLR, AIFM3, GPX4, SLC25A25, GPS1, MED16, HOXB5, RPL3L, RGS6, TSC2, DNAL1, ZNF653, AXIN1, CFAP157, XKR6, DNM2, EPPK1, CHRNA4, ADRM1, ECI1, SACK1H, GOLGA2, MCRIP1, ZNF555, MIDEAS, EIF4A3, NME3, IQANK1, NIBAN2, LMNB2, DPF3, CARM1, TONSL, FAAP100, ACOT1, GADD45B, PRAC2, TMEM191C, UQCC4, PHOSPHO1, TSPAN10, NHLRC4, KANK2, USP17L7, SHARPIN, TPSAB1, SCOC, NPTX1, C8orf82, NEIL2, EPOR, PPM1F, GID8, CBX1, TBC1D13, SSTR5, LSM7, TBX4, THAP7, ELAVL3, ABHD17A, AMH, HOXB6, NRBP2, PIGQ, HOXB8, SP6, MEX3D, COL20A1, RPUSD1, RHOT2, CASKIN1, TMPRSS9, ELOF1, PRSS57, MAPK15, ZNF250, TCFL5, PDE4A, JMJD8, RNF126, SCRT1, SLCO4A1, ARID3A, CNN1, CHTF18, PEAK3, HOXB4, RPS2, SIRT7, COL5A3, PYCR3, EFNA2, RAB26, FAHD1, COQ4, MEIOB, PDE6G, FGF22, SH3GLB2, PRTN3, BOP1, REXO1, SWI5, MAPK8IP3, SCAMP4, PPP1R27, YDJC, DOT1L, MOB3A, ALYREF, KLF16, PLPPR3, UBE2I, ZNF846, GRINA, AP3D1, PLEC, CPSF1, TMEM205, ANGPTL6, IRX5, DPYD, LINGO3, PALM, LIN52, CNN2, ST6GALNAC6, UQCR11, DCAF4, PPP1R16A, TSR3, PIP5KL1, FDX2, PRAME, KISS1R, LMF1, RGL3, ZNF16, ARHGAP45, RAC3, NTHL1, DAZAP1, CFD, HSF1, ANAPC11, ENDOG, FOXH1, PRAC1, PRSS55, ZNF707, ATP5F1D, SLC27A4, MSRA, R3HDM4, MTG2, STUB1, ELANE, MKNK2, ADAT3, ABI3, KYAT1, PLPPR2, CES5A, MRGBP, ZGLP1, S1PR5, MRPS34, MAF1, IGFALS, CCDC137, ODF2, ALDH6A1, CAPNS2, PPAN, NOTUM, MROH1, SLC17A9, HIC2, TYK2, ABCA7, REEP6, TEPSIN, RNF213, HRH3, SLC25A10, SKAP1, BIRC7, RNPS1, MADCAM1, ONECUT3, ACOT2, LRRC46, NTSR1, LAMA5, AZU1, DEFB134, MIGA2, GIP, FDFT1, CHMP6, SGSH, FBXL16, YPEL1, SBNO2, ANGPTL8, IL15, ACP5, CHCT1, HGH1, YTHDF1, MED13, RP1L1, WDR18, NOAZFP, COL9A3, FASN, AK1, NOXO1, DOCK6, CDK5RAP3, WFIKKN1, NME4, PVALEF, VSX2, MBD3, FSTL3, MSLN, NUP188, TOP3B, ATG4D, ZFTRAF1, FAM167A, WDR24, NDUFAF8, ARHGAP39, GARNL3, PKD1, CIAO3, ECSIT, ATP8B3, TSPAN16, S1PR2, DNMT1, OSBPL7, LRRC8A, CIMAP1D, ZNF562, SLC7A4, SP2, TMED1, BAIAP2, GFUS, HAGHL, NDUFS7, C1QTNF9B, BBOF1, MAFG, RECQL4, ZER1, FTO, METRN, ATP5MC1, SLC2A8, PTGES2, TBKBP1, ICAM3, ARL16, FPGS, MRPL12, RNF151, TIMM29, MCRIP2, ODAD3, RPS15, GNG7, MAPK1, SNX7, SPPL2B, RPS21, SPSB3, ACOT4, CEP131, DYNC2I2, CIRBP, HCN2, NKAIN4, RNF150, ZNF79, GZMM, MIDN, ADCK5, CERCAM, GATA4, DOLPP1, CCDC40, BSG, IZUMO4, COQ6, RBM25, PYCR1, FBXL12, BRIP1, OXLD1, SLC38A10, SCRN2, SS18L1, NPW, CDK9, MRPL4, ANTKMT
